Paper: PMC8744310
Source: Rummagene, which extracts columns of genes from supplementary tables. Genes are given as human symbols even where the study used another organism, and not in the table's order.

Column: 12864_2021_8261_MOESM1_ESM.docx-3-Ensembl_geneID
Caption: generated an average of 105,349,119 lllumina read pairs per sample (± 17,312,599.92 SD, Table **S1**)  Additional file 1: Figure S1. Schematic representation of the custom annotation pipeline, utilising TALON software (Wyman et al. 2020) with custom bash, python and perl auxiliary and processing scripts (collated in clean_TALON_output.pl, see script repository). Fig. S2. Schematic representation of CACNA2D2 (ENSG00000007402) transcripts, showing the novel transcript TALONT000703030. Figure modified from IsoformSwitchAnalyzeR output (Vitting-Seerup and Sandelin 2019). Fig. S3. Short read (Illumina paired-end) coverage plot of novel first exon (31 bp) of CACNA2D2 (ENSG00000007402) transcript TALONT000703030 from all 10 sequencing runs (see Table S1). Fig. S4. Coverage plot of novel first exon (31 bp) of CACNA2D2 (ENSG00000007402) transcript TALONT000703030 from N = 27 human cortex RNA-seq GTEx accessions from N = 21 individuals: SRR1310008, SRR1311400, SRR1311575, SRR1315866, SRR1316815, SRR1317344, SRR1320963, SRR1323043, SRR1326179, SRR1331579, SRR1333930, SRR1337564, SRR1339651, SRR1343481, SRR1353176, SRR1354446, SRR1364676, SRR1368772, SRR1382732, SRR1383059, SRR1387809, SRR1418837, SRR1418992, SRR1433971, SRR1435293, SRR1444580, SRR1468514. Fig. S5. Comparison of an example annotated coding transcript (ENST00000479441) of CACNA2D2 (ENSG00000007402) with the novel transcript TALONT000703030, demonstrating key differences and initial 3D structure rendered using Phyre2 (Kelley et al. 2015). Fig. S6. Schematic representation of primer placement for RT-PCR validation of the novel CACNA2D2 exon and transcript (TALON000703030) relative to two representative examples of previously known transcripts. Note, the same reverse primer is used for each forward. See Table S5 for primer details. Fig. S7. Gel electrophoresis image of the CACNA2D2 RT-PCR validation. Each primer set is labelled corresponding to Table S5 and Fig S6, along with the negative and positive controls. Fig. S8. Custom UCSC Genome Browser visualization of the full coverage of short read (pink) and long read RNA-Seq (blue) across the CACNA2D2 genome model for a single sample (differentiated cells; sample D2). Read peaks supporting the novel exon shown on far right of tracks. Table S1. Summary statistics of the Oxford Nanopore Technologies (ONT) after quality checking and Illumina paired-end short read sequencing (SRS) of 10 replicate samples of human neuronal cell line SH-SY5Y. D = differentiated cell and U = undifferentiated cell samples. Table S2. Comparison of limit of quantification (LOQ) of Oxford Nanopore Technologies (ONT) sequencing, Illumina short read sequencing (SRS) and Illumina reads downsampled to average nucleotide coverage of ONT reads. LOQ calculated by Anaquin (Wong et al. 2017). Table S3. Differential gene and transcript expression at a stringent filter of logFC ⋛ 1.5, FDR q-value < 0.05 (see also Fig. 3A and C). Bracketed numbers refer to the portion of total that are  [...]
Genes (102): ZNF627, NUP107, UBE2G2, METTL17, DRG2, ZSCAN18, ASPDH, OCEL1, C6orf89, RARS2, SPCS2, LMO1, CDC27, TRAF3IP2, PTGDS, SYMPK, BCAT1, ARMC9, AHI1, ZNF625, BCAN, QARS1, TAOK3, MTHFD2L, FBXO8, COQ4, METTL21A, IPO7, EDNRA, TMEM41B, MAF1, DYNLL1, AP4M1, NDC80, RAMP2, MED4, NSD3, LMNA, UBE3B, MCMBP, CCDC9, TRIM16, ZNF561, CLSTN3, SRC, CDIP1, C19orf25, SSH2, MTPAP, H2BC4, ATPAF2, SHF, C6orf52, PTGIR, POLR2J3, TPM1, SLIT3, ALG9, SLC66A2, CHLSN, POLR1H, IQCK, PPCS, TMEM18, RBM5, TMEM107, STX16, SFXN1, RACGAP1, TADA2A, FCGRT, DCXR, SPRYD7, GPBP1, TMED4, RFXANK, TTC12, BEGAIN, AMZ2, CHD8, DEF8, THTPA, ZNF675, HDAC4, MOB3A, RINT1, OGA, NOP58, RAD51C, DENND2B, C14orf132, ESRRG, SLC16A14, LAMA4, BCL7B, MAP1B, MYL6B, LIMD2, ZFAND1, NOL3, GARRE1, MAP1LC3A

Column: 12864_2021_8261_MOESM1_ESM.docx-3-gene_name
Genes (100): TRAF3IP2, PTGIR, EDNRA, ZFAND1, ZNF625, CHLSN, OGA, BCL7B, CDC27, FCGRT, POLR1H, ASPDH, RARS2, BCAT1, UBE2G2, RFXANK, NDC80, BCAN, LIMD2, UBE3B, TADA2A, ATPAF2, ALG9, AMZ2, MAP1B, TRIM16, POLR2J3, PPCS, IQCK, RBM5, DYNLL1, MCMBP, SLC16A14, HDAC4, SLIT3, ZSCAN18, SPCS2, TPM1, TMEM107, C6orf52, LMO1, NOL3, CLSTN3, SSH2, TMEM18, SYMPK, DCXR, LMNA, CDIP1, MYL6B, ESRRG, SRC, NOP58, ZNF627, METTL21A, BEGAIN, MED4, THTPA, GPBP1, MTHFD2L, ZNF675, MAP1LC3A, IPO7, DEF8, TAOK3, C6orf89, METTL17, STX16, C14orf132, SFXN1, NSD3, COQ4, DRG2, RINT1, AHI1, GARRE1, CCDC9, SPRYD7, SHF, SLC66A2, ARMC9, ZNF561, RAMP2, TMED4, FBXO8, PTGDS, RAD51C, LAMA4, RACGAP1, DENND2B, MTPAP, CHD8, AP4M1, TMEM41B, MAF1, MOB3A, OCEL1, NUP107, C19orf25, TTC12
